Paper: PMC10906839
Source: Rummagene, which extracts columns of genes from supplementary tables. Genes are given as human symbols even where the study used another organism, and not in the table's order.

Column: ppat.1012021.s004.xlsx-data-Receptor
Genes (197): ACE2 ACKR2 ACKR3 ACP2 ADAM17 ADAM9 ANPEP ANTXR1 ANXA1 ANXA2 ANXA5 APLNR APOE ASGR1 ATP5F1B AXL BSG CACNA1C CCR1 CCR2 CCR3 CCR5 CCR8 CCRL2 CD151 CD163 CD164 CD207 CD209 CD300A CD300LD CD300LF CD36 CD4 CD46 CD5 CD55 CD63 CD80 CD81 CD86 CD9 CDHR3 CEACAM1 CEACAM5 CEACAM6 CLDN1 CLDN6 CLDN9 CLEC10A CLEC4G CLEC4M CLEC5A CR1 CR2 CX3CR1 CXADR CXCR4 CXCR6 DAG1 DPP4 EFNA1 EFNA2 EFNA5 EFNB1 EFNB2 EFNB3 EGFR EPHA2 EPHA4 EPHA5 EPHA7 ERBB2 F11R FCGR2A FCGRT FCN1 FFAR2 FGFR1 FGFR2 FLVCR1 FLVCR2 FN1 FOLR1 FTL FUZ GAS6 GPC1 GPC5 GPR15 GRK2 GRM2 GYPA HAVCR1 HAVCR2 HBEGF HRAS HSP90AA1 HSP90AB1 HSPA4 HSPA5 HSPA8 HSPA9 HTR2A HYAL2 ICAM1 ICAM5 IDE IGF1R KIAA0319L KREMEN1 LAMP1 LDLR LDLRAD3 LMAN1 LRP1 LRP8 LY9 M6PR MAG MARCO MBL2 MERTK MET MOG MRC1 MSR1 MXRA8 MYH10 MYH9 NCAM1 NECTIN1 NECTIN2 NECTIN4 NGFR NPC1 NRP1 NRP2 NUCLEOLIN OCLN OR14I1 P4HB PCDH1 PDGFRA PDGFRB PHB1 PILRA PLSCR1 PLVAP PPIB PRKCZ PTK2 PVR RPSA RTN4R SCARB1 SCARB2 SDC1 SDC2 SDC3 SDC4 SELPLG SERPINB3 SFTPA1 SIGLEC1 SIGLEC10 SIGLEC7 SLAMF1 SLC10A1 SLC11A2 SLC19A1 SLC19A2 SLC1A5 SLC20A1 SLC20A2 SLC2A1 SLC3A2 SLC7A1 SLC7A11 SLC9A1 SLC9A3 TFRC THY1 TIMD4 TMPRSS2 TMPRSS4 TNFRSF14 TNFRSF4 TSPAN9 TYRO3 VCAM1 VCP VIM VLDLR WARS1 XPR1 XRCC5

Column: ppat.1012021.s004.xlsx-data-Genes
Genes (200): ACE2 ACKR2 ACKR3 ACP2 ADAM17 ADAM9 ANPEP ANTXR1 ANXA1 ANXA2 ANXA5 APLNR APOE ASGR1 ATP5F1B AXL BSG CACNA1C CCR1 CCR2 CCR3 CCR5 CCR8 CCRL2 CD151 CD163 CD164 CD207 CD209 CD300A CD300LD CD300LF CD36 CD4 CD46 CD5 CD55 CD63 CD80 CD81 CD86 CD9 CDHR3 CEACAM1 CEACAM5 CEACAM6 CLDN1 CLDN6 CLDN9 CLEC10A CLEC4G CLEC4M CLEC5A CR1 CR2 CX3CR1 CXADR CXCR4 CXCR6 DAG1 DPP4 EFNA1 EFNA2 EFNA5 EFNB1 EFNB2 EFNB3 EGFR EPHA2 EPHA4 EPHA5 EPHA7 ERBB2 F11R FCGR2A FCGRT FCN1 FFAR2 FGFR1 FGFR2 FLVCR1 FLVCR2 FN1 FOLR1 FTL FUZ GAS6 GPC1 GPC5 GPR15 GRK2 GRM2 GYPA HAVCR1 HAVCR2 HBEGF HRAS HSP90AA1 HSP90AB1 HSPA4 HSPA5 HSPA8 HSPA9 HTR2A HYAL2 ICAM1 ICAM5 IDE IGF1R ITGA6 ITGB1 ITGB3 KIAA0319L KREMEN1 LAMP1 LDLR LDLRAD3 LMAN1 LRP1 LRP8 LY9 M6PR MAG MARCO MBL2 MERTK MET MOG MRC1 MSR1 MXRA8 MYH10 MYH9 NCAM1 NECTIN1 NECTIN2 NECTIN4 NGFR NPC1 NRP1 NRP2 NUCLEOLIN OCLN OR14I1 P4HB PCDH1 PDGFRA PDGFRB PHB1 PILRA PLSCR1 PLVAP PPIB PRKCZ PTK2 PVR RPSA RTN4R SCARB1 SCARB2 SDC1 SDC2 SDC3 SDC4 SELPLG SERPINB3 SFTPA1 SIGLEC1 SIGLEC10 SIGLEC7 SLAMF1 SLC10A1 SLC11A2 SLC19A1 SLC19A2 SLC1A5 SLC20A1 SLC20A2 SLC2A1 SLC3A2 SLC7A1 SLC7A11 SLC9A1 SLC9A3 TFRC THY1 TIMD4 TMPRSS2 TMPRSS4 TNFRSF14 TNFRSF4 TSPAN9 TYRO3 VCAM1 VCP VIM VLDLR WARS1 XPR1 XRCC5
